Paper: PMC12135392
Gene lists read by software from the paper's tables and supplementary files (Rummagene). Names were converted to human gene symbols, whatever the organism studied; row order is not kept.

Column: 12962_2025_622_MOESM1_ESM.docx-6-HEALTH_STATE
Genes (6): DCC F2 F3 HYCC1 LTA NAAA
